Paper: PMC7590522
Source: Rummagene, which extracts columns of genes from supplementary tables. Genes are given as human symbols even where the study used another organism, and not in the table's order.

Column: medscimonit-26-e926440.nxml--Description
Caption: correlated with these markers, as identified using the GEPIA dataset, including GBM and LGG (**Table 2**)  Correlation analysis between GPX1 and gene markers of macrophages in GEPIARMonocyteCCR2CD14TAMCD68IL10M1 MacrophageIRF5IL18M2 MacrophageVSIG4MS4A4A
Genes (9): CCR2, CD14, CD68, IL10, IL18, IRF5, MS4A4A, STIM1, VSIG4
